Paper: PMC4556290
Gene lists read by software from the paper's tables and supplementary files (Rummagene). Names were converted to human gene symbols, whatever the organism studied; row order is not kept.

Column: ijn-10-5459.nxml--Formula
Caption: current work, different concentrations of poloxamer 407 were investigated (0.4%, 0.5%, and 0.6% w/w, **Table 1**)  Composition of the prepared cubosomes with 95% w/w water and 0.05 g% piperine in all formulationsF1F2F3F4F5F6F7
Genes (5): F5, F3, F7, F2, ATP5PF
